Gene lists read by software from the paper's tables and supplementary files (Rummagene). Names were converted to human gene symbols, whatever the organism studied; row order is not kept.

Genes (5): CD44, TCEAL1, CD24, VEGFA, PROM1
Column: cjcr-32-2-228.nxml--Biomarker
Caption: **Table 3**  Relative quantity of biomarker mRNA in tumor tissue according to ypTNM, T- and N-downstaging, TRG and pCR in training set (n=80)Stage 0, I (n=42)p532−ΔCtp21Ki67VEGFCD133CD24CD44

Paper: PMC7219094
